Paper: PMC10117376
Gene lists read by software from the paper's tables and supplementary files (Rummagene). Names were converted to human gene symbols, whatever the organism studied; row order is not kept.

Column: hmg-2022-ce-00467_r1-sollis-supptables_ddac311.xlsx-TS1_AP-MS_results-Table_S1_TBR1-interaction_candidates_identified_in_two_AP-MS_experiments
Caption: Fig. S1, with 248 proteins replicated in both experiments after quality control (Fig. 1E; **Supplementary Material, Table S1**)  Click here for additional data file
Genes (230): ADNP AFG2A AFG2B AHCTF1 AKAP13 AKAP8 AKAP8L ANAPC1 ANAPC2 ANAPC4 ANAPC5 ANAPC7 ANK2 ANKRD28 ARID1A ASCC3 AURKB BACC1 BAG5 BAIAP2L1 BCOR BEND3 BMI1 BPTF CAD CASK CBFB CDC16 CDC23 CDC27 CDKN2AIP CHD7 CHD9 CIZ1 CNOT1 COLGALT1 COMMD3-BMI1 COQ8A CPSF1 CPSF2 CPVL CSNK2A1 CSTF3 CTBP1 CTNND1 CUL3 CUL7 CUX1 CYFIP2 DAP3 DCAF7 DDX19A DMAP1 DNAJB1 DOCK7 DVL2 DVL3 DYNC1LI1 EIF3D EIF3H EMSY EP400 ESRP2 ESRRA EWSR1 EXOC8 FASTKD1 FUBP3 FZR1 GATAD2B GTF3C1 GTF3C2 GTF3C3 GTF3C4 GTF3C5 HADHB HCFC1 HEATR1 HELZ HIC2 HNRNPUL2 HSPBP1 ILK IMPDH2 INTS1 INTS10 INTS13 INTS3 IQGAP1 IQGAP2 KDM1A KIF20A KIF20B KPNA1 LAS1L LGALS3BP LONP1 LUC7L2 MAPKAP1 MCM3AP MDC1 MED12 MED23 MEN1 MKI67 MORF4L1 MSH2 MSH6 MTA2 MTOR MTREX MYCBP2 MYEF2 NAT10 NBN NCBP1 NCKAP1 NIPBL NOP58 NR2F2 NT5DC2 NUP107 NUP133 NUP160 NUP205 NUP43 NUP98 ODF2 ORC3 PAXIP1 PCID2 PDK3 PDS5A PELP1 PI4KA PIK3C2A PITRM1 PKP2 PKP3 PLOD1 PMPCA PMPCB PNO1 POGZ POLR1A POLR1C POLR2A POLR2B POLRMT PPP1R9B PPP2R1A PRPF40A PTPN13 PUM1 PUM2 RALY RB1 RBFOX2 RBM25 RBPJ RCOR2 RFC1 RFC2 RFC3 RFC5 RFX1 RING1 RPRD2 RTCB SCAF4 SCAF8 SCRIB SENP3 SLFN11 SMARCA1 SMARCA2 SNRPA SNTB2 SPEN SRCAP STUB1 SUGP2 SUPT6H SYMPK TARBP1 TASOR TASOR2 TBL1XR1 TCERG1 TFCP2 THOC2 TIAL1 TNPO1 TNPO2 TP73 TRRAP TTC19 TUBGCP2 TUBGCP3 U2AF1 UBQLN1 UBQLN2 UBQLN4 USF2 USP9X UTRN WDR18 WRNIP1 XRN2 YEATS4 YTHDC2 YWHAH YY1 ZBTB2 ZBTB25 ZBTB33 ZBTB35 ZC3H18 ZCCHC8 ZFHX4 ZMYM2 ZMYM3 ZMYM4 ZMYND8 ZNF24 ZNF324 ZNF592 ZNF638 ZNF639 ZNF687

Column: hmg-2022-ce-00467_r1-sollis-supptables_ddac311.xlsx-TS4_Epifactor_list-Table_S4_List_of_epigenetic_factors_from_Epifactors_database
Caption: Fig. S1, with 248 proteins replicated in both experiments after quality control (Fig. 1E; **Supplementary Material, Table S1**)  Click here for additional data file
Genes (717): A1CF ABRAXAS1 ABRAXAS2 ACTB ACTL6A ACTL6B ACTR3B ACTR5 ACTR6 ACTR8 ADNP AEBP2 AICDA AIRE ALKBH1 ANP32A ANP32B ANP32E APBB1 APEX1 APOBEC1 APOBEC2 APOBEC3A APOBEC3B APOBEC3C APOBEC3D APOBEC3F APOBEC3G APOBEC3H ARID1A ARID1B ARID2 ARID4A ARID4B ARRB1 ASF1A ASF1B ASH1L ASH2L ASXL1 ASXL2 ASXL3 ATAD2 ATAD2B ATF2 ATF7IP ATM ATN1 ATR ATRX ATXN7 ATXN7L3 AURKA AURKB AURKC BABAM1 BABAM2 BACC1 BAHD1 BANP BAP1 BARD1 BAZ1A BAZ1B BAZ2A BAZ2B BCOR BCORL1 BMAL1 BMI1 BPTF BRCA1 BRCA2 BRCC3 BRD1 BRD2 BRD3 BRD4 BRD7 BRD8 BRD9 BRDT BRMS1 BRMS1L BRPF1 BRPF3 BRWD1 BRWD3 BUB1 CARM1 CBX1 CBX2 CBX3 CBX4 CBX5 CBX6 CBX7 CBX8 CDC6 CDC73 CDK1 CDK17 CDK2 CDK3 CDK5 CDK7 CDK9 CDY1 CDY1B CDY2A CDY2B CDYL CDYL2 CECR2 CENPC CHAF1A CHAF1B CHD1 CHD1L CHD2 CHD3 CHD4 CHD5 CHD6 CHD7 CHD8 CHD9 CHEK1 CHRAC1 CHTOP CHUK CIRSR CIT CLNS1A CLOCK CRB2 CREBBP CSNK2A1 CTBP1 CTBP2 CTCF CTCFL CTR9 CUL1 CUL2 CUL3 CUL4A CUL4B CUL5 CXXC1 DAPK3 DAXX DDB1 DDB2 DDX21 DDX50 DEK DMAP1 DNAJC1 DNAJC2 DND1 DNMT1 DNMT3A DNMT3B DNMT3L DNTTIP2 DOT1L DPF1 DPF2 DPF3 DPPA3 DPY30 DR1 DTX3L DZIP3 E2F6 EED EHMT1 EHMT2 EID1 EID2 EID2B ELP1 ELP2 ELP3 ELP4 ELP5 ELP6 EMSY ENY2 EP300 EP400 EPC1 EPC2 ERBB4 ERCC6 EXOSC1 EXOSC2 EXOSC3 EXOSC4 EXOSC5 EXOSC6 EXOSC7 EXOSC8 EXOSC9 EYA1 EYA2 EYA3 EYA4 EZH1 EZH2 FBL FBRS FBRSL1 FOXA1 FOXO1 FOXP1 FOXP2 FOXP3 FOXP4 GADD45A GADD45B GADD45G GATAD1 GATAD2A GATAD2B GFI1 GFI1B GLYR1 GSE1 GTF2I GTF3C4 HASPIN HAT1 HCFC1 HCFC2 HDAC1 HDAC10 HDAC11 HDAC2 HDAC3 HDAC4 HDAC5 HDAC6 HDAC7 HDAC8 HDAC9 HDGF HELLS HIF1AN HINFP HIRA HIRIP3 HJURP HLCS HLTF HMG20A HMG20B HMGB1 HMGN1 HMGN2 HMGN3 HMGN4 HMGN5 HP1BP3 HR HSPA1A HSPA1B HUWE1 IKZF1 IKZF3 ING1 ING2 ING3 ING4 ING5 INO80 INO80B INO80C INO80D INO80E JADE1 JADE2 JADE3 JAK2 JARID2 JDP2 JMJD1C JMJD6 KANSL1 KANSL2 KANSL3 KAT2A KAT2B KAT5 KAT6A KAT6B KAT7 KAT8 KDM1A KDM1B KDM2A KDM2B KDM3A KDM3B KDM4A KDM4B KDM4C KDM4D KDM4E KDM5A KDM5B KDM5C KDM5D KDM6A KDM6B KDM7A KDM8 KEAP1 KMT2A KMT2B KMT2C KMT2D KMT2E KMT5A KMT5B KMT5C L3MBTL1 L3MBTL2 L3MBTL3 L3MBTL4 LAS1L LBR LEO1 LRWD1 MAP3K7 MAPKAPK3 MASTL MAX MAZ MBD1 MBD2 MBD3 MBD4 MBD5 MBD6 MBIP MBTD1 MCRS1 MDC1 MEAF6 MECP2 MEN1 MGA MLLT1 MLLT10 MLLT6 MORF4L1 MORF4L2 MOV10 MPHOSPH8 MRGBP MSH6 MSL1 MSL2 MSL3 MST1 MTA1 MTA2 MTA3 MTF2 MYBBP1A MYO1C MYSM1 NAA60 NAP1L1 NAP1L2 NAP1L4 NASP NAT10 NBN NCOA1 NCOA2 NCOA3 NCOA6 NCOR1 NCOR2 NEK6 NEK9 NFRKB NFYB NFYC NIPBL NOC2L NPAS2 NPM1 NPM2 NSD1 NSD2 NSD3 NSL1 NUCLEOLIN OGA OGT PADI1 PADI2 PADI3 PADI4 PAF1 PAGR1 PAK2 PARG PARP1 PARP2 PARP3 PAXIP1 PBK PBRM1 PCGF1 PCGF2 PCGF3 PCGF5 PCGF6 PCNA PDP1 PELP1 PHC1 PHC2 PHC3 PHF1 PHF10 PHF12 PHF13 PHF14 PHF19 PHF2 PHF20 PHF20L1 PHF21A PHF8 PHIP PIWIL4 PKM PKN1 POGZ POLE3 PPARGC1A PPM1G PPP2CA PPP4C PPP4R2 PPP4R3A PPP4R3B PRDM1 PRDM11 PRDM12 PRDM13 PRDM14 PRDM16 PRDM2 PRDM4 PRDM5 PRDM6 PRDM7 PRDM8 PRDM9 PRKAA1 PRKAA2 PRKAB1 PRKAB2 PRKAG1 PRKAG2 PRKAG3 PRKCA PRKCB PRKCD PRKDC PRMT1 PRMT2 PRMT5 PRMT6 PRMT7 PRMT8 PRMT9 PRPF31 PRR14 PSIP1 RAD51 RAD54B RAD54L RAD54L2 RAG1 RAG2 RAI1 RARA RB1 RBBP4 RBBP5 RBBP7 RBX1 RCC1 RCOR1 RCOR3 REST RING1 RIOX1 RIOX2 RLIM RMI1 RNF168 RNF2 RNF20 RNF40 RNF8 RPS6KA3 RPS6KA4 RPS6KA5 RRP8 RSF1 RUVBL1 RUVBL2 RYBP SAFB SAP130 SAP18 SAP25 SAP30 SAP30L SATB1 SATB2 SCMH1 SCML2 SCML4 SENP1 SENP3 SET SETD1A SETD1B SETD2 SETD3 SETD5 SETD6 SETD7 SETDB1 SETDB2 SETMAR SF3B1 SF3B3 SFMBT1 SFMBT2 SFPQ SGF29 SHPRH SIN3A SIN3B SIRT1 SIRT2 SIRT6 SIRT7 SKP1 SLF1 SMARCA1 SMARCA2 SMARCA4 SMARCA5 SMARCAD1 SMARCAL1 SMARCB1 SMARCC1 SMARCC2 SMARCD1 SMARCD2 SMARCD3 SMARCE1 SMYD1 SMYD2 SMYD3 SMYD4 SNAI2 SP1 SP100 SP140 SPEN SPOP SRCAP SRSF1 SRSF3 SS18L1 SS18L2 SSRP1 STK4 SUDS3 SUPT16H SUPT3H SUPT6H SUPT7L SUV39H1 SUV39H2 SUZ12 SYNCRIP TADA1 TADA2A TADA2B TADA3 TAF1 TAF10 TAF12 TAF1L TAF2 TAF3 TAF4 TAF5 TAF5L TAF6 TAF6L TAF7 TAF8 TAF9 TAF9B TBL1XR1 TDG TDRD3 TDRD7 TDRKH TET1 TET2 TET3 TEX10 TFDP1 TFPT TLE1 TLE2 TLE4 TLK1 TLK2 TNP1 TNP2 TONSL TOP2A TOP2B TP53 TP53BP1 TRIM16 TRIM24 TRIM27 TRIM28 TRIM33 TRRAP TSSK6 TTK TYW5 UBE2A UBE2B UBE2D1 UBE2D3 UBE2E1 UBE2H UBE2N UBE2T UBN1 UBR2 UBR5 UBR7 UCHL5 UHRF1 UHRF2 UIMC1 USP11 USP12 USP15 USP16 USP17L2 USP21 USP22 USP3 USP36 USP44 USP46 USP49 USP7 UTY VDR VPS72 VRK1 WAC WDR5 WDR77 WDR82 WSB2 YAF2 YEATS2 YEATS4 YWHAB YWHAE YWHAZ YY1 ZBTB16 ZBTB33 ZBTB7C ZCWPW1 ZFP57 ZGPAT ZHX1 ZMYM2 ZMYM3 ZMYND11 ZMYND8 ZNF217 ZNF516 ZNF532 ZNF541 ZNF592 ZNF687 ZNF711 ZNHIT1 ZRANB3 ZZZ3

Column: hmg-2022-ce-00467_r1-sollis-supptables_ddac311.xlsx-TS5_Epifactors_in_TBR1_interac-Table_S5_Epigenetic_factors_identified_in_the_TBR1_interactome
Caption: Fig. S1, with 248 proteins replicated in both experiments after quality control (Fig. 1E; **Supplementary Material, Table S1**)  Click here for additional data file
Genes (52): ADNP ARID1A AURKB BACC1 BCOR BMI1 BPTF CHD7 CHD9 CSNK2A1 CTBP1 CUL3 DMAP1 EMSY EP400 GATAD2B GTF3C4 HCFC1 KDM1A LAS1L MDC1 MEN1 MORF4L1 MSH6 MTA2 NAT10 NBN NIPBL PAXIP1 PELP1 POGZ RB1 RING1 RNF2 SENP3 SMARCA1 SMARCA2 SPEN SRCAP SUPT16H SUPT6H TBL1XR1 TP53 TRRAP YEATS4 YY1 ZBTB33 ZMYM2 ZMYM3 ZMYND8 ZNF592 ZNF687

Column: hmg-2022-ce-00467_r1-sollis-supptables_ddac311.xlsx-TS6_TF_list-Table_S6_List_of_probable_transcription_factors_from_Vaquerizas_et_al_2009
Caption: Fig. S1, with 248 proteins replicated in both experiments after quality control (Fig. 1E; **Supplementary Material, Table S1**)  Click here for additional data file
Genes (1474): ADNP ADNP2 AEBP2 AFF1 AFF3 AFF4 AHCTF1 AHR AIRE AKNA ALX1 ALX3 ALX4 ANKZF1 AP5Z1 AR ARGFX ARHGAP35 ARID3A ARID5B ARNT ARNT2 ARX ASCL1 ASCL2 ASCL3 ASCL4 ASH1L ATF1 ATF2 ATF3 ATF4 ATF5 ATF6 ATF6B ATF7 ATOH1 ATOH7 ATOH8 ATXN7 BACH1 BACH2 BARHL1 BARHL2 BARX1 BARX2 BATF BATF2 BATF3 BBX BCL11A BCL11B BCL6 BCL6B BCLAF1 BHLHA15 BHLHE22 BHLHE23 BHLHE40 BHLHE41 BMAL1 BMAL2 BMP2 BNC1 BNC2 BOLA1 BOLA3 BSX CAMTA1 CAMTA2 CARHSP1 CASZ1 CBFB CBLL2 CDC5L CDX1 CDX2 CDX4 CEBPA CEBPB CEBPE CEBPG CEBPZ CENPT CERS3 CERS6 CHAMP1 CIC CIZ1 CLOCK CPXCR1 CRAMP1 CREB1 CREB3 CREB3L1 CREB3L2 CREB3L3 CREB3L4 CREB5 CREBL2 CREBRF CREBZF CREM CRX CTCF CTCFL CUX1 CUX2 CXXC1 DACH1 DACH2 DBP DBX1 DBX2 DDIT3 DEAF1 DLX1 DLX2 DLX3 DLX4 DLX5 DLX6 DMBX1 DMRT1 DMRT2 DMRT3 DMRTA1 DMRTA2 DMRTB1 DMRTC2 DMTF1 DNAAF9 DNAJC2 DNAJC21 DPF1 DPF2 DPRX DR1 DRAP1 DRGX DUXA E2F1 E2F2 E2F3 E2F4 E2F5 E2F6 E2F7 E2F8 E4F1 EBF1 EBF3 EBF4 EGR1 EGR2 EGR3 EGR4 EHF ELF1 ELF2 ELF3 ELF4 ELF5 ELK1 ELK3 ELK4 EMX1 EMX2 EN1 EN2 EOMES EPAS1 ERF ERG ESR1 ESR2 ESRRA ESRRB ESRRG ESX1 ETS1 ETS2 ETV1 ETV2 ETV3 ETV3L ETV4 ETV5 ETV6 ETV7 EVX1 EVX2 EZH1 EZH2 FAM170A FERD3L FEV FEZF1 FEZF2 FIGLA FIZ1 FLI1 FOS FOSB FOSL1 FOSL2 FOXA1 FOXA2 FOXA3 FOXB1 FOXC1 FOXC2 FOXD2 FOXD3 FOXD4 FOXD4L1 FOXD4L3 FOXD4L6 FOXE1 FOXE3 FOXF1 FOXF2 FOXG1 FOXH1 FOXI1 FOXI2 FOXJ1 FOXJ2 FOXJ3 FOXK1 FOXK2 FOXL1 FOXL2 FOXM1 FOXN1 FOXN2 FOXN3 FOXN4 FOXO1 FOXO3 FOXO4 FOXP1 FOXP2 FOXP3 FOXP4 FOXQ1 FOXR1 FOXR2 FOXS1 GABPA GABPB1 GATA1 GATA2 GATA3 GATA4 GATA5 GATA6 GATAD1 GBX1 GBX2 GCM1 GCM2 GFI1 GFI1B GLI1 GLI2 GLI3 GLIS1 GLIS2 GLIS3 GMEB1 GMEB2 GON4L GRHL1 GRHL2 GRHL3 GSC GSC2 GSX1 GSX2 GZF1 HAND1 HAND2 HBP1 HDX HELT HES1 HES2 HES3 HES4 HES5 HES7 HESX1 HEY1 HEY2 HEYL HHEX HIC1 HIC2 HIF1A HIF3A HINFP HIVEP1 HIVEP2 HIVEP3 HLF HLX HMBOX1 HMGA1 HMX1 HMX2 HMX3 HNF1A HNF1B HNF4A HNF4G HOMEZ HOXA1 HOXA10 HOXA11 HOXA13 HOXA2 HOXA3 HOXA4 HOXA5 HOXA6 HOXA7 HOXA9 HOXB1 HOXB13 HOXB2 HOXB3 HOXB4 HOXB5 HOXB6 HOXB7 HOXB8 HOXB9 HOXC10 HOXC11 HOXC12 HOXC13 HOXC4 HOXC5 HOXC6 HOXC8 HOXC9 HOXD1 HOXD10 HOXD11 HOXD12 HOXD13 HOXD3 HOXD4 HOXD8 HOXD9 HSF1 HSF2 HSF4 HSF5 ID1 ID2 ID3 ID4 IFI16 IKZF1 IKZF2 IKZF3 IKZF4 IKZF5 INSM1 INSM2 IRF1 IRF2 IRF3 IRF4 IRF5 IRF6 IRF7 IRF8 IRF9 IRX1 IRX2 IRX3 IRX4 IRX5 IRX6 ISL1 ISL2 ISX JAZF1 JDP2 JUN JUNB JUND KCMF1 KIAA1549 KLF1 KLF10 KLF11 KLF12 KLF13 KLF14 KLF15 KLF16 KLF17 KLF2 KLF3 KLF4 KLF5 KLF6 KLF7 KLF8 KLF9 KMT2A KRABD5 LBX1 LBX2 LCOR LCORL LEF1 LEUTX LHX1 LHX2 LHX3 LHX4 LHX5 LHX6 LHX8 LHX9 LMX1A LMX1B LYL1 MAEL MAF MAFA MAFB MAFF MAFG MAFK MATR3 MAX MAZ MBNL3 MECOM MEF2A MEF2B MEF2C MEF2D MEIS1 MEIS2 MEIS3 MEOX1 MEOX2 MESP1 MESP2 MGA MIDEAS MIER1 MIER3 MIS18BP1 MITF MIXL1 MKX MLLT1 MLLT3 MLX MLXIP MLXIPL MNT MNX1 MSC MSGN1 MSX1 MSX2 MTF1 MXD1 MXD3 MXD4 MXI1 MYB MYBL1 MYBL2 MYC MYCL MYCN MYF5 MYF6 MYNN MYOD1 MYOG MYRF MYSM1 MYT1 MYT1L MZF1 NANOG NCOA1 NCOA3 NEUROD1 NEUROD2 NEUROD4 NEUROD6 NEUROG1 NEUROG2 NEUROG3 NFAT5 NFATC1 NFATC2 NFATC3 NFATC4 NFE2 NFE2L1 NFE2L2 NFE2L3 NFIA NFIB NFIC NFIL3 NFIX NFKB1 NFKB2 NFRKB NFX1 NFXL1 NFYA NFYB NFYC NHLH1 NHLH2 NKRF NKX2-1 NKX2-2 NKX2-3 NKX2-4 NKX2-5 NKX2-6 NKX2-8 NKX3-1 NKX3-2 NKX6-1 NKX6-2 NKX6-3 NOBOX NOC3L NOC4L NOTO NPAS1 NPAS2 NPAS3 NPAS4 NR0B1 NR1D1 NR1D2 NR1H2 NR1H3 NR1H4 NR1I2 NR1I3 NR2C1 NR2C2 NR2E1 NR2E3 NR2F1 NR2F2 NR2F6 NR3C1 NR3C2 NR4A1 NR4A2 NR4A3 NR5A1 NR5A2 NR6A1 NRF1 NRL NSD2 OLIG1 OLIG2 OLIG3 ONECUT1 ONECUT2 ONECUT3 OSR1 OSR2 OTP OTX1 OTX2 OVOL1 OVOL2 PATZ1 PAWR PAX1 PAX2 PAX3 PAX4 PAX5 PAX6 PAX7 PAX8 PAX9 PBX1 PBX2 PBX3 PBX4 PCGF6 PDX1 PGR PHB2 PHF20 PHOX2A PHOX2B PITX1 PITX2 PITX3 PKNOX1 PKNOX2 PLAG1 PLAGL1 PLAGL2 PLEK POU1F1 POU2F1 POU2F2 POU2F3 POU3F1 POU3F2 POU3F3 POU3F4 POU4F1 POU4F2 POU4F3 POU5F1 POU6F1 POU6F2 PPARA PPARD PPARG PRDM1 PRDM10 PRDM12 PRDM13 PRDM14 PRDM15 PRDM16 PRDM2 PRDM4 PRDM5 PRDM6 PRDM7 PRDM8 PRDM9 PREB PROP1 PROX1 PROX2 PRRX1 PRRX2 PTF1A RARA RARB RARG RAX RAX2 RBAK RBPJ RBPJL RC3H2 RCOR1 RCOR2 RCOR3 REL RELA RELB RERE REST RFX1 RFX2 RFX3 RFX4 RFX5 RFX7 RFXANK RHOXF1 RHOXF2 RLF RORA RORB RORC RREB1 RUNX1 RUNX2 RUNX3 RXRA RXRB RXRG SALL1 SALL2 SALL3 SALL4 SATB1 SATB2 SCAPER SCRT1 SCRT2 SEBOX SETBP1 SHOX SHOX2 SIM1 SIM2 SIX1 SIX2 SIX3 SIX4 SIX5 SIX6 SKI SKIL SKOR1 SLC30A9 SMAD1 SMAD2 SMAD3 SMAD4 SMAD5 SMAD9 SNAI1 SNAI2 SNAI3 SNAPC4 SOHLH1 SOHLH2 SOX1 SOX10 SOX11 SOX12 SOX13 SOX14 SOX15 SOX17 SOX18 SOX2 SOX21 SOX3 SOX30 SOX4 SOX5 SOX6 SOX7 SOX8 SOX9 SP1 SP100 SP110 SP2 SP3 SP4 SP5 SP6 SP7 SP8 SPDEF SPI1 SPIB SPIC SREBF1 SREBF2 SRF SRY ST18 STAT1 STAT2 STAT3 STAT4 STAT5A STAT5B STAT6 TAL1 TAL2 TAX1BP1 TBX1 TBX10 TBX15 TBX18 TBX19 TBX2 TBX20 TBX21 TBX22 TBX3 TBX4 TBX5 TBX6 TBXT TCF12 TCF15 TCF19 TCF20 TCF21 TCF23 TCF24 TCF25 TCF3 TCF4 TCF7 TCF7L1 TCF7L2 TCFL5 TEAD1 TEAD2 TEAD3 TEAD4 TEF TERB1 TERF1 TERF2 TFAM TFAP2A TFAP2B TFAP2C TFAP2D TFAP2E TFAP4 TFCP2 TFCP2L1 TFDP1 TFDP2 TFDP3 TFE3 TFEB TFEC TGIF1 TGIF2LX TGIF2LY THAP1 THAP10 THAP11 THAP12 THAP2 THAP3 THAP4 THAP5 THAP6 THAP7 THAP8 THAP9 THRA THRB TLX1 TLX2 TLX3 TOE1 TOX2 TOX3 TOX4 TP53 TP63 TP73 TPRX1 TRERF1 TRPS1 TSC22D1 TSC22D2 TSC22D3 TSC22D4 TSHZ1 TSHZ2 TSHZ3 TUB TUT4 TUT7 TWIST1 UBP1 UBTF UNCX UNKL USF1 USF2 USF3 VAX1 VAX2 VDR VENTX VEZF1 VSX1 VSX2 WDHD1 WIZ WT1 XBP1 YBX1 YBX3 YEATS2 YY1 YY2 ZBED1 ZBED2 ZBED3 ZBED4 ZBTB1 ZBTB10 ZBTB11 ZBTB12 ZBTB14 ZBTB16 ZBTB17 ZBTB18 ZBTB2 ZBTB20 ZBTB21 ZBTB22 ZBTB24 ZBTB25 ZBTB26 ZBTB3 ZBTB32 ZBTB33 ZBTB34 ZBTB35 ZBTB37 ZBTB38 ZBTB39 ZBTB4 ZBTB40 ZBTB41 ZBTB43 ZBTB44 ZBTB45 ZBTB46 ZBTB47 ZBTB48 ZBTB49 ZBTB5 ZBTB6 ZBTB7A ZBTB7B ZBTB7C ZBTB9 ZC3H11A ZC3H15 ZC3H3 ZEB1 ZEB2 ZFAT ZFHX2 ZFHX3 ZFHX4 ZFP1 ZFP14 ZFP2 ZFP28 ZFP3 ZFP30 ZFP36L1 ZFP36L2 ZFP37 ZFP41 ZFP42 ZFP57 ZFP62 ZFP64 ZFP69 ZFP69B ZFP82 ZFP91 ZFP92 ZFPM1 ZFPM2 ZFX ZFY ZFYVE26 ZHX1 ZHX2 ZHX3 ZIC1 ZIC2 ZIC3 ZIC4 ZIC5 ZIK1 ZIM2 ZIM3 ZKSCAN1 ZKSCAN2 ZKSCAN3 ZKSCAN4 ZKSCAN5 ZKSCAN7 ZKSCAN8 ZMAT2 ZMAT3 ZMAT4 ZNF10 ZNF100 ZNF101 ZNF106 ZNF107 ZNF112 ZNF114 ZNF117 ZNF12 ZNF121 ZNF124 ZNF132 ZNF133 ZNF134 ZNF135 ZNF136 ZNF138 ZNF14 ZNF140 ZNF141 ZNF142 ZNF143 ZNF146 ZNF148 ZNF154 ZNF155 ZNF157 ZNF16 ZNF160 ZNF165 ZNF169 ZNF17 ZNF174 ZNF175 ZNF177 ZNF18 ZNF180 ZNF181 ZNF182 ZNF184 ZNF189 ZNF19 ZNF195 ZNF197 ZNF2 ZNF20 ZNF200 ZNF202 ZNF205 ZNF207 ZNF208 ZNF211 ZNF212 ZNF213 ZNF214 ZNF215 ZNF217 ZNF219 ZNF22 ZNF221 ZNF222 ZNF223 ZNF224 ZNF225 ZNF226 ZNF227 ZNF229 ZNF23 ZNF230 ZNF232 ZNF233 ZNF234 ZNF235 ZNF236 ZNF239 ZNF24 ZNF248 ZNF25 ZNF250 ZNF251 ZNF253 ZNF254 ZNF256 ZNF257 ZNF26 ZNF260 ZNF263 ZNF264 ZNF266 ZNF267 ZNF268 ZNF273 ZNF274 ZNF275 ZNF276 ZNF277 ZNF28 ZNF280A ZNF280B ZNF280C ZNF280D ZNF281 ZNF282 ZNF283 ZNF284 ZNF285 ZNF286A ZNF287 ZNF292 ZNF296 ZNF3 ZNF30 ZNF300 ZNF302 ZNF304 ZNF311 ZNF316 ZNF317 ZNF318 ZNF319 ZNF32 ZNF320 ZNF322 ZNF324 ZNF326 ZNF329 ZNF331 ZNF333 ZNF334 ZNF335 ZNF337 ZNF33A ZNF33B ZNF34 ZNF341 ZNF343 ZNF345 ZNF346 ZNF347 ZNF35 ZNF350 ZNF354A ZNF354B ZNF354C ZNF358 ZNF362 ZNF365 ZNF366 ZNF367 ZNF37A ZNF382 ZNF383 ZNF384 ZNF385A ZNF385B ZNF385C ZNF385D ZNF391 ZNF394 ZNF395 ZNF396 ZNF398 ZNF404 ZNF407 ZNF408 ZNF41 ZNF410 ZNF414 ZNF415 ZNF416 ZNF417 ZNF418 ZNF419 ZNF420 ZNF423 ZNF425 ZNF426 ZNF428 ZNF429 ZNF43 ZNF430 ZNF431 ZNF432 ZNF433 ZNF436 ZNF438 ZNF439 ZNF44 ZNF440 ZNF441 ZNF442 ZNF443 ZNF444 ZNF445 ZNF446 ZNF449 ZNF45 ZNF451 ZNF454 ZNF460 ZNF461 ZNF462 ZNF467 ZNF468 ZNF470 ZNF471 ZNF473 ZNF474 ZNF479 ZNF48 ZNF480 ZNF483 ZNF484 ZNF485 ZNF486 ZNF487 ZNF488 ZNF490 ZNF491 ZNF493 ZNF496 ZNF497 ZNF500 ZNF501 ZNF502 ZNF503 ZNF506 ZNF507 ZNF510 ZNF511 ZNF512 ZNF513 ZNF514 ZNF516 ZNF517 ZNF518A ZNF518B ZNF519 ZNF521 ZNF524 ZNF526 ZNF527 ZNF529 ZNF530 ZNF532 ZNF536 ZNF540 ZNF541 ZNF543 ZNF544 ZNF546 ZNF547 ZNF548 ZNF549 ZNF550 ZNF551 ZNF552 ZNF554 ZNF555 ZNF556 ZNF557 ZNF558 ZNF559 ZNF560 ZNF561 ZNF562 ZNF563 ZNF564 ZNF565 ZNF566 ZNF567 ZNF568 ZNF569 ZNF57 ZNF570 ZNF571 ZNF572 ZNF573 ZNF574 ZNF575 ZNF576 ZNF577 ZNF579 ZNF580 ZNF581 ZNF582 ZNF583 ZNF584 ZNF585A ZNF585B ZNF586 ZNF587 ZNF589 ZNF592 ZNF593 ZNF594 ZNF595 ZNF596 ZNF597 ZNF598 ZNF599 ZNF600 ZNF605 ZNF606 ZNF607 ZNF608 ZNF609 ZNF610 ZNF611 ZNF613 ZNF615 ZNF616 ZNF618 ZNF619 ZNF620 ZNF621 ZNF622 ZNF623 ZNF624 ZNF625 ZNF626 ZNF627 ZNF628 ZNF629 ZNF639 ZNF641 ZNF644 ZNF646 ZNF648 ZNF649 ZNF652 ZNF653 ZNF654 ZNF655 ZNF658 ZNF660 ZNF662 ZNF664 ZNF665 ZNF667 ZNF668 ZNF669 ZNF670 ZNF671 ZNF672 ZNF675 ZNF676 ZNF677 ZNF678 ZNF679 ZNF680 ZNF681 ZNF682 ZNF683 ZNF684 ZNF687 ZNF688 ZNF689 ZNF69 ZNF691 ZNF692 ZNF695 ZNF696 ZNF697 ZNF699 ZNF7 ZNF70 ZNF700 ZNF701 ZNF703 ZNF704 ZNF705A ZNF705D ZNF706 ZNF707 ZNF708 ZNF709 ZNF71 ZNF710 ZNF711 ZNF713 ZNF714 ZNF716 ZNF717 ZNF718 ZNF721 ZNF74 ZNF740 ZNF746 ZNF747 ZNF749 ZNF750 ZNF75A ZNF75D ZNF76 ZNF761 ZNF763 ZNF764 ZNF766 ZNF768 ZNF77 ZNF770 ZNF771 ZNF772 ZNF773 ZNF774 ZNF775 ZNF776 ZNF777 ZNF778 ZNF780A ZNF780B ZNF782 ZNF783 ZNF784 ZNF786 ZNF787 ZNF789 ZNF79 ZNF790 ZNF791 ZNF792 ZNF793 ZNF799 ZNF8 ZNF80 ZNF800 ZNF804A ZNF804B ZNF808 ZNF81 ZNF821 ZNF823 ZNF827 ZNF829 ZNF83 ZNF830 ZNF831 ZNF835 ZNF836 ZNF837 ZNF839 ZNF84 ZNF841 ZNF843 ZNF845 ZNF846 ZNF85 ZNF875 ZNF90 ZNF91 ZNF92 ZNF93 ZNF98 ZNF99 ZNFX1 ZSCAN1 ZSCAN10 ZSCAN12 ZSCAN16 ZSCAN18 ZSCAN2 ZSCAN20 ZSCAN21 ZSCAN22 ZSCAN23 ZSCAN25 ZSCAN26 ZSCAN29 ZSCAN31 ZSCAN32 ZSCAN4 ZSCAN5A ZSCAN5B ZSCAN5C ZSCAN9 ZUP1 ZXDA ZXDB ZXDC ZZZ3

Column: hmg-2022-ce-00467_r1-sollis-supptables_ddac311.xlsx-TS7_TFs_in_TBR1_interactome-Table_S7_Transcription_factors_identified_in_the_TBR1_interactome
Caption: Fig. S1, with 248 proteins replicated in both experiments after quality control (Fig. 1E; **Supplementary Material, Table S1**)  Click here for additional data file
Genes (26): ADNP AHCTF1 CBFB CIZ1 CUX1 ESRRA HIC2 NR2F2 RBPJ RCOR2 RFX1 TFCP2 TP53 TP73 USF2 YY1 ZBTB2 ZBTB25 ZBTB33 ZBTB35 ZFHX4 ZNF24 ZNF324 ZNF592 ZNF639 ZNF687

Column: hmg-2022-ce-00467_r1-sollis-supptables_ddac311.xlsx-TS8_ASD_list-Table_S8_List_of_autism_spectrum_disorder_candidate_genes_from_SFARI_Gene
Caption: Fig. S1, with 248 proteins replicated in both experiments after quality control (Fig. 1E; **Supplementary Material, Table S1**)  Click here for additional data file
Genes (189): ACHE ADA ADNP AHDC1 AKAP9 AMPD1 AMT ANK2 ANKRD11 ANXA1 APH1A ARID1B ASH1L ASTN2 ASXL3 ATP10A ATP2B2 AUTS2 AVPR1A BCKDK BCL11A CACNA1D CACNA1E CACNA1H CACNA2D3 CACNB2 CAPRIN1 CC2D1A CCT4 CDC42BPB CEP41 CGNL1 CHD2 CHD8 CHRNA7 CIB2 CIBAR2 CNR1 CNTN4 CNTN5 CNTN6 CNTNAP2 CNTNAP4 CTCF CTNNB1 CTNND2 CTTNBP2 CUL3 CUL7 DAPP1 DDX3X DEAF1 DENR DIP2A DISC1 DNMT3A DPP10 DSCAM DYRK1A EFR3A EHMT1 ELAVL3 ELP4 EMSY EP400 ERBIN ETFB FBN1 FOXP1 FOXP2 GABRB3 GIGYF1 GIGYF2 GPHN GRIK2 GRIK5 GRIN1 GRIN2B GRIP1 HMGN1 ILF2 INTS6 IRF2BPL ITGB3 KAT2B KAT6A KATNAL2 KCNQ2 KCNQ3 KDM5B KDM5C KDM6B KIAA1586 KIRREL3 KMT2A KMT2C KMT2E KMT5B LAMB1 LMX1B LZTR1 MACROD2 MAGEL2 MBD5 MED13L MET MFRP MTOR MYO9B MYT1L NAA15 NAV2 NCKAP1 NINL NLGN3 NLGN4X NR3C2 NRXN1 NRXN3 NUAK1 OPHN1 OR52M1 OXTR P2RX5 P4HA2 PAH PAX5 PHF2 PHRF1 PLCB1 PLXNA4 POGZ PON1 PREX1 PRICKLE1 PRICKLE2 PRKCB PRKN PRODH PTCHD1 PTEN PTK7 PYHIN1 RAB2A RANBP17 RBFOX1 RELN RIMS1 ROBO2 SBF1 SCN2A SEMA5A SETBP1 SETD2 SETD5 SHANK1 SHANK2 SHANK3 SHOX SLC12A5 SLC38A10 SLC6A1 SLC6A3 SLC7A3 SMARCC2 SPARCL1 SPAST STXBP1 STXBP5 SYNGAP1 TBL1XR1 TCF7L2 TERF2 TMLHE TNRC6B TRIO TRIP12 TRPC6 TRPM1 UBE3A UBE3C UBR5 USP45 USP7 VIL1 WAC WDFY3 ZBTB20 ZMYND11

Column: hmg-2022-ce-00467_r1-sollis-supptables_ddac311.xlsx-TS9_ID_list-Table_S9_List_of_intellectual_disability_candidate_genes
Caption: Fig. S1, with 248 proteins replicated in both experiments after quality control (Fig. 1E; **Supplementary Material, Table S1**)  Click here for additional data file
Genes (747): A2ML1 ABCC9 ABCD1 ABCD4 ABHD5 ACAD9 ACO2 ACOX1 ACSF3 ACSL4 ACTB ACTG1 ACVR1 ACY1 ADAR ADAT3 ADGRG1 ADK ADNP ADSL AFF2 AGA AGO2 AGPAT2 AHCY AHDC1 AHI1 AIFM1 AIMP1 AK1 AKT3 ALDH18A1 ALDH3A2 ALDH4A1 ALDH5A1 ALG1 ALG12 ALG13 ALG2 ALG3 ALG6 ALG9 ALX1 ALX4 AMPD2 AMT ANK3 ANKH ANKRD11 ANO10 ANTXR1 AP1S2 AP3B1 AP4B1 AP4E1 AP4M1 AP4S1 APTX ARFGEF2 ARG1 ARHGEF6 ARHGEF9 ARID1A ARID1B ARID2 ARL13B ARL6 ARSL ARX ASL ASNS ASPA ASPM ASXL1 ASXL3 ATIC ATP1A2 ATP2A2 ATP6AP2 ATP6V0A2 ATP7A ATP8A2 ATR ATRX AUH AUTS2 B3GLCT B4GALT1 B4GALT7 BBS1 BBS10 BBS12 BBS2 BBS4 BBS5 BBS7 BBS9 BCKDHA BCKDHB BCL11A BCOR BCS1L BLM BLTP1 BRAF BRWD3 BSCL2 BTD BUB1B C12orf57 C2CD3 CA2 CA8 CACNG2 CAMTA1 CASK CBL CBS CC2D1A CC2D2A CCBE1 CCDC78 CDH15 CDK5RAP2 CDKL5 CDON CEP135 CEP152 CEP290 CEP41 CERT1 CHAMP1 CHD2 CHD7 CHD8 CHKB CLCNKB CLIC2 CLN3 CLN5 CLN6 CLN8 CNKSR2 CNTNAP2 COG1 COG6 COG7 COG8 COL4A1 COL4A2 COLEC11 COQ2 COQ4 COQ8A COX10 COX15 CPAP CPLANE1 CPS1 CRADD CRBN CREBBP CRPPA CSNK2A1 CTCF CTDP1 CTNNB1 CTNND1 CTSA CTSD CTTNBP2 CUBN CUL4B CYB5R3 D2HGDH DARS2 DBT DCAF17 DCPS DCX DDHD2 DDX11 DDX3X DEAF1 DHCR24 DHCR7 DHFR DHTKD1 DIAPH1 DIP2B DKC1 DLD DLG3 DLG4 DMD DMPK DNAJC19 DNM1 DNMT3A DNMT3B DOCK8 DPAGT1 DPM1 DPP6 DPYD DST DYM DYNC1H1 DYRK1A EBP EDC3 EEF1A2 EFTUD2 EHMT1 EIF2AK3 EIF4G1 ELOVL4 EMX2 EP300 EPB41L1 ERCC2 ERCC3 ERCC5 ERCC6 ERCC8 ERLIN2 ESCO2 ETFB ETHE1 EXOSC3 EZH2 FBN1 FBXO31 FGD1 FGFR1 FGFR2 FGFR3 FH FIGN FKRP FKTN FLNA FLVCR1 FMN2 FMR1 FOXG1 FOXP1 FOXP2 FRAS1 FTO FTSJ1 FUCA1 GABRA1 GAD1 GALE GALT GAMT GATAD2B GATM GCH1 GCSH GDI1 GFAP GJB1 GJC2 GK GLB1 GLDC GLI2 GLI3 GM2A GMPPA GMPPB GNAO1 GNAS GNPAT GNS GPC3 GPHN GPT2 GRIA3 GRID2 GRIK2 GRIN1 GRIN2A GRIN2B GRIN3B GRM1 GSE1 GSS GTF2H5 GUSB HACE1 HAX1 HCCS HCFC1 HCN1 HDAC4 HDAC6 HDAC8 HECTD1 HERC1 HERC2 HESX1 HEXA HEXB HIVEP2 HLCS HNMT HOXA1 HPD HPRT1 HRAS HSD17B10 HSPD1 HUWE1 HYCC1 IDS IDUA IER3IP1 IFT172 IGBP1 IGF1 IKBKG IL1RAPL1 INPP5E IQSEC2 ITPR1 JAG1 JAM3 KANK1 KANSL1 KAT6A KAT6B KCNC3 KCNH1 KCNJ10 KCNJ11 KCNK9 KCNQ2 KCNQ5 KCNT1 KCTD7 KDM1A KDM5C KDM6A KIF11 KIF1A KIF4A KIF5C KIF7 KIFBP KIRREL3 KMT2A KMT2D KPTN KRABD4 KRAS L1CAM L2HGDH LAMA1 LAMA2 LAMC3 LAMP2 LARGE1 LARP7 LIG4 LINS1 LRP2 LRPPRC MAGEL2 MAGT1 MAN1B1 MAN2B1 MANBA MAOA MAP2K1 MAP2K2 MAT1A MBD5 MBTPS2 MCCC1 MCCC2 MCOLN1 MCPH1 MECP2 MED12 MED13L MED17 MED23 MEF2C METTL23 MGAT2 MID1 MID2 MKKS MLYCD MMAA MMACHC MMADHC MMUT MOCS1 MOCS2 MOGS MPDU1 MPDZ MPLKIP MRPS22 MTHFR MTOR MTR MTRFR MTRR MVK MYCN MYH9 MYO5A MYT1L NAA10 NAGA NAGLU NALCN NBN NDE1 NDP NDST1 NDUFA1 NDUFA11 NDUFA12 NDUFS1 NDUFS2 NDUFS3 NDUFS4 NDUFS7 NDUFS8 NDUFV1 NEDD4L NEU1 NEXMIF NF1 NFATC1 NFIA NFIX NHS NIPBL NKX2-1 NLGN3 NLGN4X NLRP3 NPHP1 NR2F1 NRAS NRXN1 NSD1 NSDHL NSUN2 NTRK1 OCLN OCRL ODC1 OFD1 OPHN1 ORC1 OTC PACS1 PAFAH1B1 PAH PAK3 PANK2 PAX1 PAX6 PAX8 PC PCDH19 PCGF2 PCNT PDE4D PDHA1 PDSS1 PDSS2 PEPD PEX1 PEX10 PEX11B PEX12 PEX13 PEX16 PEX19 PEX2 PEX26 PEX3 PEX5 PEX6 PEX7 PGAP1 PGAP2 PGAP3 PGK1 PHF6 PHF8 PHGDH PHIP PIGL PIGN PIGO PIGT PIGV PIK3R2 PLA2G6 PLCB1 PLP1 PLXND1 PMM2 PNKP PNP POC1A POGZ POLG POLR3A POLR3B POMGNT1 POMK POMT1 POMT2 PORCN POU1F1 PPOX PPP2R1A PPP2R5D PPT1 PQBP1 PRODH PRPS1 PRSS12 PSAP PSEN1 PTCH1 PTCHD1 PTDSS1 PTEN PTPN11 PUF60 PURA PUS1 PYCR1 RAB18 RAB27A RAB39B RAB3GAP1 RAB3GAP2 RAB40AL RAC1 RAD21 RAF1 RAI1 RARS2 RBM10 RBM28 RELN REV3L RFT1 RHEB RIT1 RMND1 RNASEH2A RNASEH2B RNASEH2C RNASET2 ROGDI RPGRIP1L RPL10 RPS6KA3 RTEL1 RUBCN SALL1 SATB2 SC5D SCN1A SCN2A SCN8A SCO2 SDHA SERAC1 SETBP1 SETD2 SETD5 SF1 SGSH SHANK2 SHANK3 SHH SHOC2 SHROOM4 SIL1 SIN3A SIX3 SKI SLC12A6 SLC16A2 SLC17A5 SLC19A3 SLC1A1 SLC1A4 SLC25A15 SLC25A22 SLC2A1 SLC33A1 SLC35A2 SLC35C1 SLC39A12 SLC4A4 SLC6A17 SLC6A3 SLC6A8 SLC7A7 SLC9A6 SMAD4 SMARCA2 SMARCA4 SMARCB1 SMARCC2 SMARCE1 SMC1A SMC3 SMOC1 SMPD1 SMS SNAP29 SNIP1 SNX14 SOBP SON SOS1 SOX10 SOX11 SOX2 SOX3 SOX5 SPG11 SPRED1 SPTAN1 SRCAP SRD5A3 SRPX2 ST3GAL3 ST3GAL5 STAG1 STIL STRA6 STT3A STT3B STX1B STXBP1 SUCLA2 SUOX SURF1 SYN1 SYNCRIP SYNE1 SYNGAP1 SYP SYT14 TAF2 TAT TBC1D24 TBC1D7 TBCE TCF20 TCF4 TCF7L2 TECR TFAP2A TGFBR1 TGFBR2 TGIF1 TH THOC6 THRB TIMM8A TLK2 TMCO1 TMEM165 TMEM231 TMEM237 TMEM67 TMLHE TPP1 TRAPPC11 TRAPPC9 TREX1 TRIM32 TRIO TRIP12 TRMT10A TSC1 TSC2 TSEN54 TSPAN7 TTC8 TTI2 TUBA1A TUBA8 TUBB2B TUBB4A TUBGCP6 TUSC3 TWIST1 UBE2A UBE3A UBE3B UBR1 UPB1 UPF3B USP7 USP9X VLDLR VPS13B VRK1 WAC WASHC4 WDR13 WDR19 WDR45 WDR62 WDR73 WDR81 WWOX XPA XPNPEP3 XYLT1 YAP1 YWHAE YY1 ZBTB16 ZBTB18 ZDHHC15 ZDHHC9 ZEB2 ZFYVE26 ZIC2 ZMYND11 ZNF292 ZNF41 ZNF592 ZNF674 ZNF711 ZNF81

Column: hmg-2022-ce-00467_r1-sollis-supptables_ddac311.xlsx-TS10_NDD_proteins_in_TBR1_inte-Table_S10_ID_and_ASD-related_proteins_in_the_TBR1_interactome
Caption: Fig. S1, with 248 proteins replicated in both experiments after quality control (Fig. 1E; **Supplementary Material, Table S1**)  Click here for additional data file
Genes (21): ANK2 ANK3 ARID1A CASK CHD7 COQ8A CUL3 CUL7 EMSY EP400 HCFC1 MED12 MED23 MTOR MYO9B NBN NIPBL POGZ PPP2R1A SRCAP USP9X

Column: hmg-2022-ce-00467_r1-sollis-supptables_ddac311.xlsx-TS13_Cloning_primers-Table_S13_Cloning_primer_sequences
Caption: Fig. S1, with 248 proteins replicated in both experiments after quality control (Fig. 1E; **Supplementary Material, Table S1**)  Click here for additional data file
Genes (9): ADNP BCOR CSNK2A1 CTNND1 GATAD2B KDM1A NCKAP1 SMARCA2 TBL1XR1
